Paper: PMC6724471 (part 2 of 3)
Source: Rummagene, which extracts columns of genes from supplementary tables. Genes are given as human symbols even where the study used another organism, and not in the table's order.

Column: ADVS-6-1900782-s005.xlsx-A-2-Unnamed_1
Caption: Supplementary  Click here for additional data file
Genes (1862): SLC28A1 ATF3 SRPK3 SYCE3 H1-1 EIF6 PM20D1 SLC7A3 PRAMEF8 NOTCH3 GARIN1B ZNF365 BUD13 NAPB OR4K15 DEPP1 LRRC66 LRRN4 FNTA SPATA46 BMP2K WDR59 OXCT1 C9orf85 BSND CTDSPL CA8 KDM5B PGRMC2 ERI2 RPL13 VSX2 MYL7 DEFB134 CCDC28A SRSF10 ASAH2B PAN3 SRMS ANKRD18A HSPB2 FSIP2 HELZ2 RALA PCDH1 PCGF5 CXCL11 DNAJC5B OGFOD1 SIAH2 CAMSAP3 SLC8B1 SCG3 TAL1 TTC22 JCHAIN IFT70A TSHB ATP5MF SLC5A11 AKT3 SOX2 SHISA6 PCCA MRFAP1 ASXL1 CKLF PLPPR5 ABR DOCK1 FUNDC2 ITGB1BP1 ATRNL1 PI15 PRORP CGN NME8 SIGLEC14 MAST1 ZMYND11 CNTNAP5 SULT1C4 FAM169A TMEM218 CNKSR1 ZNF70 CNST HIVEP1 MBD6 RPL24 RBP1 SOCS4 THAP12 BRD8 PML INSM1 ZNF561 PPP1R7 U2AF1 TOMM20L TCOF1 WNT4 PLCXD3 ASNS CXCL12 N4BP2 AGPAT5 CCDC117 SI COQ9 PTAR1 DDX19A TMEM138 LENG1 TBC1D22B ADAMTSL3 GPR12 MAD1L1 TNPO1 PEX13 RELB CCNK OLAH KRTAP9-4 UBTD1 IVNS1ABP CCDC59 NETO2 MFN2 TDO2 PIGT SPZ1 HLA-DRB5 PSMD6 PNMA3 JAK1 TAF3 IL13RA2 TNK1 CAND2 SRA1 PTGR1 HEY2 CNOT10 ITPKB PRXL2C PLPPR1 SLC39A12 PRKAR1B MEX3D SPMIP8 TYRP1 GSTA3 SPANXN4 TNFRSF8 HSD17B7 PBK ITGA7 KRT5 IL15RA CEP70 RHEBL1 SLC12A1 FRA10AC1 ZNF358 ST8SIA3 BCO2 SLC30A4 NDUFS8 CBR3 ITGA4 TRAPPC10 TMEM167A AK6 TRAF3 LCORL USP5 SNX16 TXNDC8 ZIM3 TMEM39B GAPDHS PRR30 POFUT1 EPCIP SYK SSH1 RNF41 CYB5B INSM2 CXorf58 SKIL PPP1R26 MASTL DAOA TRERF1 CBFB THOC3 PLTP IQCF1 BANF1 ASCL4 C1orf185 RBM18 TPO RGS9BP SLC22A24 DIP2B ESS2 ENSA POLR3F CYTH1 DBF4 TMEM108 LHX1 ZNF728 CHRNA5 SLC2A8 POLR3G OTUD4 POLA2 OR5AP2 RNF182 ADGRG1 LIFR SLC29A1 PGM3 FHIP2A C16orf46 MRPS23 CYTH3 OR13C9 ZNF22 TPPP BTG3 GTPBP4 CDCA2 SAT2 SYT4 NAGPA BICDL2 ATP11B IL1RAP TTC28 HLA-DPB1 DTX3 MAP4 CAV1 DHFR2 PNPLA8 SLC13A4 BORA FN3KRP FOXI3 ZNF736 PDK2 SYNE1 BIVM-ERCC5 SHBG PCDHB15 XRCC6 INHA CLUH NPAS4 PIWIL2 UBXN4 CLTA SYPL2 TFG STEAP3 FKBP1B ROS1 RPL22L1 CSTF3 RNF8 SMIM11 ST8SIA4 LIN52 RPL34 E2F3 SPRED3 OR11A1 PDGFC PTGDS IL17RB C11orf58 ERN1 CPB1 SPIRE1 IRF8 KIF12 GMIP FRY LY6G6C CACNA1C CC2D2A STXBP5L LGALS9C ENPP1 UNC5D TLE1 CDC7 PSMA5 POMT2 UBN2 IFI16 OR51G1 AGAP3 H2BC11 SPATA2L NUMB NUP50 ZRANB3 CELF5 TACC2 MTHFD1L TAGLN3 ELP4 SYT6 RP9 USP17L5 ITFG1 MZT2B SLC50A1 GCGR MBIP CDK2 SPINK13 DDI1 FAM135B NUP35 GIT1 PRMT8 PPP1R12B EMCN PPP5C ADRM1 ZNF212 OR8U3 DPP4 PUM3 RFX8 CGNL1 STAR RNF19A OTOG TM2D1 IL18RAP GPR162 TSPAN7 TBC1D3H POLRMT HOXB1 MUC7 SLITRK4 SF1 ZNF322 RSAD2 YBX1 CUEDC2 HLA-E SLC34A1 KLF2 DMRTA1 FANCE SRP54 CRB2 ANO10 ANTXR1 CT55 NXPE3 ARID1B CDK5R1 SRSF5 WIPF1 ANKRD17 PRKAA1 TRPV6 KLF12 DMTF1 SYN3 GMEB1 CCDC43 GCSAML SRPRA CCNH ZNF404 CELSR3 GGT1 STPG3 IGDCC3 NPLOC4 TMEM119 GRHL1 TINAGL1 HOXD12 LRRFIP2 TGFB1I1 ANKRD13C EBI3 SCG5 EXOSC8 HTRA2 IFT57 C21orf58 TGFA LGR4 NKX2-1 MED8 PRAMEF2 GP2 SMC1B MACROD2 HADHB FOXQ1 CNOT3 CCDC146 TRAF1 PAM BCL6 METTL21A MINAR2 IGF1 RPL41 GAREM2 MCEMP1 LDHD B3GNT6 HOXA4 VHL NUB1 FAM3C ZNF92 BCL2L2 CD69 TIMM13 LEFTY2 TTC36 DMD MRGPRX4 TTC19 KRTAP4-9 FHL5 UMOD PLPP6 ROPN1 SAP30BP POLR3E PIERCE2 TACC1 DLEC1 AZIN1 CDKN1A DGAT2L6 ELOA2 C6orf58 LBR PHOX2B RGPD3 KCNH6 RBM43 DDIT3 CHMP2B CSTF1 SOWAHC MDFIC PTPRO DYNLT2B CDKN2D ADIPOR1 TPM2 LNP1 CFP B4GALT5 PLAAT1 DNM2 OGFRL1 RBM44 HRH3 SMURF2 TMF1 CYP2A13 S100A13 TSPAN6 ADNP GNAL SPATC1 MRPS2 SLC4A8 COIL DDX3Y DNAJC11 BPIFA2 TMEM240 ZEB2 SPRR2F APOBEC4 IFNA10 RIGI CLCN2 SPDL1 TRAPPC6B SLC27A2 GLO1 TMED3 DNM1L PCDH11Y FAM241A NGB DNTTIP1 NPTX1 YME1L1 TDRD12 GID4 AGTR1 PPP2R1A RAD18 NPBWR2 PAX1 SGF29 SYNGR3 ARHGEF15 MUS81 RHOQ FAM50A ZBTB5 GNRH1 CSNK2A2 TMEM165 NGLY1 C11orf42 IGLON5 NUP42 SPATA2 KIAA2013 TMC1 TIPIN SNAPC1 MEIS3 ZMIZ2 KIF2C HS3ST5 MAST4 ZC3H18 DSG4 OR52E2 OR5H6 BLZF1 SGCD DTWD1 AIDA ACTG2 PHLDA2 TAB1 TUBA3E ENO4 EXOC5 SRI ZC2HC1C RHO OTUD1 MAPDA PTX4 NTNG2 SPATS2 ATPAF1 MAOA ACOD1 SLC9A4 ZER1 NCR3 TMEM250 RPL21 ZFP30 OR8J1 PLEKHG6 CMTM6 MBOAT4 LTF DAB2IP USP4 TRIM7 PIK3R5 OVCA2 GNAS PIK3CB SSX3 ARL2BP LRRC72 MCIDAS MFF OXNAD1 COX19 CEP15 TSNAXIP1 OR11H2 SERF2 MZF1 SIRPB1 KLHL18 LCE4A MRPS5 PRSS55 CHODL AHSP MAB21L4 TCFL5 HLTF C6orf132 PPP1R16A MTX1 CEP104 USP17L10 ADGRE1 OR10H5 MRPL37 BATF2 GCSH ZNF646 RPS4X PSMB4 EXOSC2 OR2L2 DNAJB12 TBCA CISD3 CNTNAP2 DRC11 AP3S1 S100B ZNF701 STX17 MOBP NACA PLK5 MNX1 TSPAN5 HOXB8 WFDC9 PGP PSMG4 WDSUB1 HOXA3 ERP27 OR5M8 GUF1 LTB4R PCDH7 RASSF2 ATAD1 KCNRG NEGR1 ECHDC3 LDAH SCFD2 NADK2 RPS21 ITGA1 TFEC FOXL1 COL6A1 CFHR1 ZNF775 MRPL4 OR2AK2 PPARG UPF3A TMEM14B UBXN1 LILRB5 TMCC3 JHY AKTIP STX3 METTL5 PRKCH CCDC13 MMUT CETN3 EFNB1 DECR1 SEMA7A MRPL14 TAF6L SLC16A1 UXT HOXA6 OR2M7 TBX5 CARD11 GPX4 IDE GABRG3 CCDC70 COL5A2 SLC29A2 UPP1 ROR2 CATSPERD FMO4 SFSWAP ADRA1A LIX1L IFI44 IARS2 NDUFAF5 MVD CAPZA3 SAFB NTRK1 CDH7 CDK3 RPS6KA4 CXCL17 TNNI3 SUCO PLAAT2 LMLN C1orf226 KRT23 THRA NDUFB1 SEMA3D MRPS7 RHBDD3 MIER2 H2AZ1 SLC46A1 SEPTIN4 GLRB OR51Q1 GDF10 ITSN2 PYGL FAM81A PHYH FCN1 KIFAP3 ANO7 FCF1 FGF12 AKR7A3 CORO1A ZNF575 TBX3 GDF1 TMEM230 ETAA1 COL5A1 ATG14 PPP2R3A RELCH RIMKLB DCAF10 TIMM29 GATA6 BOLL C9orf72 FOSL2 CALHM2 TYRO3 SLC18A1 WDR87 OR2B11 LRRC4C ARL4A EDN1 GSC2 SMAP2 GNPNAT1 B3GAT1 NUCKS1 ADORA1 DUSP14 MUC1 POLA1 PRDX4 LTK WBP2NL GOLGA8O C5orf47 TRIM4 FGB ZKSCAN8 ERCC2 STAT4 TNIP3 PTX3 STRADB ETS1 NHLRC3 CERT1 ARFIP2 HSPA1L SLC39A6 ECM1 RBM27 OR2W3 KRTAP21-2 USP17L8 CCSER1 TAFA5 NLGN4Y SLC4A1AP SCGB1D2 RANGAP1 B4GALNT1 TCF23 ZFYVE28 USF2 F10 GLMP CAB39L MESD AK7 ST13 GBP5 PACS2 XIRP2 UGT2B4 HID1 FAM53A EGR2 UGDH FBXO25 PRELID3B DYNC1LI1 CPXM2 SLC51A MTFMT MAGED1 NDUFA6 SLC18B1 APOLD1 SHARPIN SMC3 MSI2 NCSTN CBLL1 SLC4A4 FCAMR FARSB MIXL1 TIGD4 KRTAP4-6 TMX4 HERC2 TLX2 GP5 KRTAP5-3 TULP1 TOR3A ARSD ELAVL4 NSMCE4A IGBP1 PTMA ZHX2 FNBP1 ABI3 NDUFV2 FRRS1L NIPSNAP2 CCNI ASB2 CD4 TMPRSS3 S1PR5 CRK GPR157 PANK4 ZNF792 PMFBP1 ARL13B TMEM123 KLHDC8A SP6 SLITRK2 C18orf54 MTAP FXR2 OPTN DEK SPIN1 KMT2E RIOK3 LRRC75A PDCD2 CHRNA7 CDK20 HRCT1 IQCF2 DIAPH3 VKORC1 BAIAP3 ATG16L1 DBNDD2 MIB2 PSIP1 RABL3 RPL7L1 HMGB3 NUDT16L1 NRROS C10orf71 RAB25 STAT1 SLC46A2 ENDOD1 ACSBG2 ADM2 IGFALS UBE3A STX19 CCP110 NDUFB4 FAM171A2 ABCC1 FOXD4L1 KRT85 ABCA5 CLNS1A WDCP PAICS MYH1 H2AC17 FBXO6 RBM25 SEMA4C ATG4A ELP1 DDB1 ARHGAP6 AP1AR BUD31 SPATA31F1 GLDN CCDC144A CNFN LIMA1 RPS6KA5 ZNF569 OR2A14 SCEL TIGD2 CAGE1 SLC35A2 PDXK FMO2 ZNF132 SLC26A11 VCF1 PTPRJ NUDT22 SNIP1 GSPT1 LYPD6 ERI3 RNASE1 PDP1 ATP8B1 SLC11A2 APCS ACTR10 MYL1 SFN ADIPOQ ZFAND4 CCDC124 EN1 KRTAP19-1 HIP1R CCDC73 PPP2R5E CXCL10 FBXO16 MYLK TSPAN1 IL31RA SPATA12 RIPK2 ZFPL1 GAL3ST2 ACCSL ENO1 GPR146 JSRP1 DSTN ALG5 ZNHIT1 CARD16 WTAP ZNF329 DNMT3B RAPGEF2 TMX2 E2F6 LIMS1 TUBGCP4 HEATR6 SLC7A11 ATG2A MAP2 PLEKHM1 EPS15L1 RABGGTB MARCHF9 ST7L AMELY SRSF8 REN APAF1 CTAGE9 TOE1 GPD1L SPATA19 LYRM1 SLC17A6 WASHC5 CHST13 MCTP2 B3GNT2 GJA1 KLHL8 SLC25A10 PGD PPP1R12A TPD52L2 IRAK1 SFT2D1 LILRB4 DYNLT1 HECTD2 CAPG FNDC7 HES4 PHF7 EYA4 CD226 IFIT5 KRTAP10-9 LSM2 TRIB3 PROKR1 XKR4 CSF3R TAF10 TUBB1 PATE2 ANKRD9 THAP6 NUDCD2 PAPOLA NCAPH GPX2 TLR5 ZSCAN20 CYP2C19 CSAD ICA1 DYNC1LI2 TM9SF4 NAGLU OSBPL8 OR52K2 POP1 BLTP1 PCMT1 FCHO2 AFF1 ZNF558 COPA CCDC160 KLK5 MRPL18 CLEC1B CFAP276 BTBD16 GTF2E2 HOXB4 NFE2L3 PPBP MYO1C ATP8A2 COQ2 DDX39A CATIP TTI1 NIP7 LMX1A PF4V1 DCTPP1 ITGA3 IRF3 NKX6-3 PARP8 SOBP ARPC1B SLC29A3 UBQLN3 MEPE SMDT1 BBX MOS PITPNM3 AKIRIN1 BEND2 SLC5A2 ZFAND1 TPD52 APOL1 MCM6 KIF7 REEP2 ADAMTS6 C2orf66 LRRC2 CPNE9 KY PLN LRRK1 ZBTB14 OR10G8 CARMIL3 NEK5 LRRIQ4 RAD51AP1 GADD45GIP1 CPNE8 ZBTB10 AGRN FAM110B NUS1 TTLL1 ZDHHC20 SLC34A2 HSPA14 ITGAE GDAP1L1 OR5M1 HGD PPP1R18 SRD5A1 RNF25 KLHL31 RFPL2 UBE4A DNAI2 LAMTOR1 RBM8A GTSE1 IDNK WDR6 HENMT1 AKAP4 CTDP1 ZBTB11 GSTO2 LRRC14 ALG9 TSACC AGAP1 TOX TSPAN14 OR5AR1 SPANXN2 CIMAP1A UBE2E3 SLC7A13 SMIM13 ZNF160 UGT3A1 CLCC1 PIAS2 SNRPD3 SNX18 COXFA4L2 KDM3A CDHR4 SNX5 MCM10 KCP NCOA6 PVALB FUT3 CRIP3 H2AC11 DGKA CAPNS1 REP15 TCTN1 MEP1A AEBP1 RMDN2 GDF9 ZNF385B GTF2F2 C2orf78 TSPYL6 NCF4 SPATA31A6 ALG12 RCSD1 ZNF394 PANK1 ELOVL2 PARP2 C14orf132 ZMYM5 FBXW7 TRIM6 PRPF18 SIK2 ANKS3 TBX4 UBE2E1 CNGB3 RPS4Y2 GPS2 THUMPD2 STAMBPL1 FOXD4L5 COA5 FAHD2B METTL13 TLR1 RPS28 C1QTNF6 SLC25A41 GRIA2 HTR3E WNT9B PRSS22 ADRB2 CCDC14 DCK ATP12A PTPRCAP RASGEF1A MDN1 DHFR PINLYP MAPK8IP3 PSMB1 DNMBP CD86 LIN7A BRI3 KLF1 FMNL3 REPIN1 GABRA1 ARHGEF10L RAB40AL ITGAM PAFAH1B1 OPRPN CCAR1 OR56A5 OAZ1 TAF1B TEX11 HEATR4 SMARCAD1 KNSTRN CCDC9B MMP25 VPS28 VWA1 SNAP29 PTPN18 AGA NR2F6 FAM111A PLPP4 TFDP2 YIPF4 PDX1 EDDM3B MRTO4 CCT6B TRIB1 KRT18 KRTAP9-9 ZNF552 ATAD5 LCN8 PBOV1 SUMO1 SP140L EDDM3A BET1 WDR86 OR6C68 PARVG WWC2 SFR1 ALDH3B1 MPG HSPA5 ARMC5 NOP14 GIGYF2 EQTN INCENP CSRP3 TMEM202 S100A6 EIF4A3 DMXL1 RBM22 RNF128 STX5 CRHBP USP54 HOXB3 MC2R SYNCRIP SYT13 NR1D1 FITM1 SLC12A9 DCC TNFSF13B ADAMTS18 PDCD10 AMOTL2 SLC36A1 ADSS2 KIAA0513 ERO1A SLC9B2 TNFRSF13C COG5 RAD52 ZNF574 H3C12 PEX19 STUM TASOR2 ADGRF1 SMCO1 TMEM132B RSPH10B LOXL4 COL11A1 ZNF300 SLC16A11 RND1 TENT5C AHI1 F2RL2 ZNF232 ATF4 PRAG1 ZNF106 ZNF133 PRR5-ARHGAP8 PMAIP1 TNNI3K ZFP36 NRG4 ISCU GBA1 MEF2D DENND6A FAHD1 ALG11 AHNAK2 DLL3 SPRY1 LACC1 DPPA2 MATN1 SETD6 HADHA ZBTB17 SYT11 TNXB CRYGS NDST4 CALD1 GPR33 SRY HSPB6 HGF PCYT1A GTF2I EIF4B RNF20 SMPD2 VCAN DCTN2 TP53RK CCDC62 SNRPF DHX8 FOXO1 SLC3A1 CABLES1 RGMB GLCE PMP2 ZFP69 PPID CAVIN3 ANAPC11 BARHL2 KRT14 SYS1 RPL36A KCNN2 DMRT1 EFNA2 IFNA16 VPS13C POPDC1 ART5 C15orf40 ERBB4 POLE PIGN MEGF10 C1QL2 PABPC1L SPATA6 AAK1 ATP6V0A4 RFK SAMM50 CD44 LRRIQ3 ZFAND5 RPSA MC4R ZNF398 UBE2K CHRNA10 ZNF572 ZNF23 PLPP3 KBTBD8 MYL9 SAMD4B NAALADL2 TOP3A UBE2QL1 MYO18A DOCK5 DDIT4L SMIM17 SH2D6 CYLC2 KEL TSGA10 MSMO1 ZIK1 KRT20 TNFSF9 CACYBP SSTR2 SMC4 ZNF428 SLC25A46 PTCRA STAM2 PNKP DYNC2H1 ZWILCH FGF5 CCDC3 ZNF17 BIRC7 DNAH6 GATAD1 KIAA1614 AMER3 BUB3 EDC4 RPS25 TRMT112 EFCAB9 CLEC2B VIL1 MPV17L AAR2 B4GALT3 DCLRE1B LDHB TANC2 PSMC2 LRRCC1 LRP2BP LIPT1 EIF3A NLGN4X ZC3HAV1 CCDC127 AMMECR1L CCL22 SUN1 VPS37B TSGA13 TMC8 C6orf136 SLC25A31 HSD17B4 RPS6KA2 BTNL3 ZBTB42 KRT17 CYB5R3 SLC44A1 TRAPPC2 RNF168 PEX6 NCAPD2 LGSN KIF3A MRPL40 OAZ2 IFT81 OR2Z1 CTNNA2 PDSS1 C4orf36 LYPD3 FAM124B LRRC58 OGDH DACT3 TM4SF20 FOLR2 C8G MRTFA SCRT2 LCOR NACA2 ITGB1 FAM110D C1orf198 SEMA4B UROD CHST10 MNS1 TXNDC16 PIWIL1 YWHAH CHST5 ASH1L TXNDC17 CCR10 CEP83 KIF9 ZC3H8 CUL5 CD96 EME2 GIGYF1 ZNF90 ZNF175 ZNF639 ELF5 ZNF519 LUC7L3 RFXAP OVCH1 CCDC112 STK32A MRPS21 GDAP1 CRNKL1 OR5H14 IGFBPL1 GP1BA MMP15 CTRL MSANTD4 OFD1 JAKMIP2 CTAGE6 IL37 ICAM4 CCDC183 GPT2 PYROXD1 WSB2 TMED10 ADAM19 MNMIP1 ATF5 LYSMD3 HDGF NKX1-2 SENP6 EIF5B DDX19B OR4C3 POGLUT1 PER2 DAPP1 OR4D6 MTA3 SMARCA1 KLHL22 DPF3 PLA2G4E DUSP15 ZC3H11A LHX6 NDUFC1 NGDN PKD2 CDRT15 CDKN1B ANKRD65 SETD1A IRF7 PMCH SGCB PTPDC1 GRK4 FIZ1 RPS23 MLN XRCC4 SMARCD3 EID2B COLEC12 PLCB3 CYP2R1 C9orf50 GLT8D1 MRPS26 LRRC28 RASL11A PXDNL KCNT1 GTF3C2 TIGD1 NFATC3 DYRK3 APOA1 CSRNP3 SLC7A9 ANKRD13D MYBPC1 GPSM1 PCNA GSS GALC CFAP298 LCE1A EFNB2 NCAPH2 CXCR1 EXOSC10 ATP11A RTF1 MCHR2 CAPN8 PPP1R35 CFHR3 GRXCR2 LCP1 BCL11A CHP2 USP25 CNTD1 SYNGR2 FAM120B KMT2C MEMO1 TCEAL6 CYP3A43 ZIC3 PLAA MGST3 ZNF431 COL14A1 TCEAL7 ZNF385D ARRDC1 FBLN5 RBBP8 TUBA3D TARP OTC OR2D3 PAK4 RANBP17 MRPL44 TLN1 NDUFA2 SRSF2 TMEM235 IGFL2 LSP1 STMP1 ITGBL1 EIF3J PIP HAS3 ZNF777 GNG3 CAB39 SCN4A CARHSP1 RNGTT PPP1R10 ADAMTS17 CITED1 NPB GABPB1 BCS1L REV1 PRPS2 NR2E3 KSR1 HRG ZAP70 PLIN4 LLPH NUP214 C3orf38 MIX23 GRAMD1A RAB40C RAB21 CCDC47 OR3A1 RAI2 SLC6A20 SLC7A5 RAD21 ZSWIM1 SNAI2 HSH2D ZNF222 SLFNL1 CCL24 FICD KLF9 CTDSP2 ANKZF1 USP7 ANKRD34C CWC25 MIPOL1 RP2 DCUN1D1 HLA-DQA1 CATSPER1 MKLN1 GALNT12 PPP1R11 CFI PSMD13 CCND1 IFT54 TRIQK CDKN2AIP SOX14 HSPB9 IL4 GNG7 CENPH FKBP7 POT1 ADNP2 KIFC3 AMDHD2 LAMTOR4 ATP13A1 CNGB1 NAP1L3 PDF RRP1B INTS3 HOXC6 PRRX2 FSIP1 AADACL3 BIK TSHZ1 BANK1 CSF1 MACF1 SMPX SETDB2 NDST3 PLXNA1 NMNAT1 DNAJC14 NCR1 C1orf53 CFAP144 GALNT2 PHYHD1 TBCE EMID1 TMEM117 CLPB TRH KHDRBS3 PRH1 OR1J1 ASPDH DLGAP4 C18orf32 FKTN CSTA KLHL1 IFNA8 CHKA TNNT2 MTMR14 NTNG1 TRAPPC2L CYP21A2 GRAMD2A ALX4 RELA TLK1 OTOA ZMAT2 TMCC2 OR4Q3 NME7 CSMD3 AK5 C5orf15 CCER1 DPH6 NEXN CD5L TTC1 KRTAP9-2 LPA PTEN ARHGAP20 HELQ ZBTB32 RPA2 USP47 CCNB3 THRAP3 MTF1 LMO4 KCNH4 VIPAS39 CAND1 WWP2 MRPL47 CYP26C1 PCK1 COMTD1 SERPINB10 CUBN KCTD3 FAM32A CLPSL2

Column: ADVS-6-1900782-s007.xlsx-C-Unnamed_1
Caption: Supplementary  Click here for additional data file
Genes (1019): UPP2 MCM5 PHF10 POU2F1 ZNF785 AP2B1 CKMT1A RNF217 GAS1 COPE IKBIP HOXD9 RHEBL1 PTPN21 KRT14 FLACC1 ARAP2 RPL36A ZNF580 SSR3 GTF2B CEBPA CSAD ANKRD34C CYP3A43 H3-3A ADM5 CAPRIN2 ZCCHC9 PGM3 CRAT AMER3 OR52R1 FXR1 TRPV2 ANKRD12 MUS81 SEMA5A TRAIP SDAD1 PCDHB3 CYP21A2 BCL2L13 PTCD2 SIGLEC7 CDH5 POTEI C2 TPPP RPS6KB1 PBK EIF3I SCN11A RAB3IP DHX33 U2AF2 TMEM150C PYROXD1 ATXN7 AKAP9 TFDP2 WDR46 SOX12 PRMT8 EFR3A PDGFC QRFP AUH IRAK2 FAM86B1 ECD SKA2 PPIP5K2 ADGRV1 LAPTM4A HOXD12 CHMP3 COL5A2 TTC28 OR2AG1 CYP2C9 GAPT PRPF38B SEMA4B MDM4 HNRNPM RNF8 CD24 TCOF1 SEMA4G CNIH2 PGBD3 POP5 CPTP TM4SF18 RC3H1 ORMDL3 DUSP10 NPRL3 PEF1 JAM3 DENND6A HMMR CRACR2A CXADR SERPINB5 SERPINB1 UBE2D1 FXYD6 ZBTB4 ZNF2 ZNF486 KMT2E HAUS1 EIF2S2 PLBD1 ZNF136 COG3 MAD2L2 RPL26 GEMIN2 S1PR2 CHID1 VDAC3 SNRNP25 NHLRC2 ESF1 METRNL TRIM48 IL1R1 SPINT4 TCAF2 BOLA1 HARS1 STEAP3 MMP19 FTL SHISAL2A ANKRD36 CISD2 PALM2AKAP2 ZNF569 LSM4 RPS6KA5 EBNA1BP2 CLPB ZNF585B RBM43 CACTIN TOP2A CD96 KNOP1 DDX23 SPC24 ZNF382 BEX5 ZNF891 SBSN UNC45A CRNKL1 GLE1 MIER2 BSPH1 NAPRT NDUFB8 GMIP NSUN3 HTR1B SART1 RABEPK PPARG RPS12 LTF TTF1 IARS1 MEGF9 COX7A2L TRPM5 LRRC28 DLEC1 LSM6 SELENOK TLR8 SALL2 CAMSAP2 PPM1N SNRNP48 EQTN LIN52 SYT14 RAB3IL1 SAPCD2 OTUD7A PELO MRGPRX4 ZFP2 EPS15L1 PEX26 FAM43A S100PBP TFAP2E G3BP2 RPSA GBP1 RPL39 COLEC12 CATIP FCER2 TMSB10 ZNF232 DPY19L4 ATP6V0A1 USP24 EEF1A1 FCHO1 GRPEL1 ATP13A1 GPX5 VAPA RPS20 KRTAP9-4 JKAMP ADGRF5 SPATA19 SLC5A1 DYNLT2B SELPLG FGFRL1 SOAT2 NPTX1 CTSS KCNH4 ZFHX3 DDX1 PRPS2 MUCL3 ZNF273 NSG2 FAM217B FDX2 ZNF736 TMEM178A CCDC166 MT1A PDZD11 DYNLRB1 SWT1 BBOX1 ZNF428 DYNLT4 TPCN2 MCM10 GNG3 CEP85 COA5 LUC7L3 C2CD4A MACROD2 DDX46 ADAMTS3 RSRC1 SNX22 EZR WASHC5 TMEM17 MCTP1 XK FOXD4L3 TMEM134 RNGTT UTP18 KHNYN KRTAP4-12 TMED3 TCERG1 TPX2 WDPCP ITGA4 CCT6A NDUFS8 SNX20 IRAK1BP1 IGBP1 CASKIN1 KRTAP9-6 TINF2 PLK1 ZNF133 LRRC14 ZNF8 SLC34A2 HNRNPA1 C2CD5 LPO MPZ TMA7 TSACC RTRAF DDX52 ELOA2 RMDN3 CHMP2A TCP1 TRIM38 ATP12A KIAA0319L YJU2 SPDL1 RPTOR KRTAP9-9 C2CD4B RPS26 C18orf54 NECTIN2 C4BPA TBX4 PHETA1 EXOSC2 CHMP4C GBX1 SKIDA1 ANAPC11 GPR87 THAP1 SRMS CCDC124 SSTR2 ZNF682 LIMA1 SNRPA G6PC3 NOL6 GNL3 NUDCD2 GOLGA8B MAD2L1BP CPNE8 ARL4A HUWE1 TRAF1 NDUFB4 IMPDH1 RGPD3 HMGN2 RPS4X TMPRSS3 SS18L2 EFCAB9 HELQ NOP58 ARF5 KLHDC7B C1QTNF2 CCDC172 ANTKMT VHL SRSF4 LAMTOR4 TSLIG3A CYP3A7 CTXN1 PTX4 ECHDC3 DUT OR2M7 BCL2L14 TTLL1 NOP53 OR5B12 UPF1 GPRC6A PABPC3 USP46 DAB2 ADAM19 VPS13C CTAGE1 TIFA RAD21L1 CARM1 MYADML2 TUBG1 PPEF1 SDF2 PHLDB3 ING3 LRTM2 UPP1 CENPC IGLL5 CACYBP KCNK4 GPR139 BSND PUS7L BUD31 ARFIP2 DNM2 ELSPBP1 TRIM58 UBXN2A GFAP STK32A SRSF10 TOMM20 MGARP MARK2 RRN3 STRADB LRFN2 YWHAH ZNF561 RAB40C ARHGEF9 REDIC1 ALG5 CISH TMEM116 SLC25A45 KRTAP4-7 GIT1 ANAPC5 USP25 MAPK8IP3 ZDHHC1 ADAD1 PTPDC1 TSPYL5 C15orf61 UBR7 LRRFIP2 DGAT2L6 TRNT1 CELF3 WIPI2 CHD2 HPRT1 SPOCK2 CEP192 HHEX C3orf18 SLC29A1 LCOR TAF4 QTMAN NUTF2 EIF4E1B FOLR2 CDC20 ARL13B CDK18 SIAH2 MED11 ARL14EP FOXD4L5 MTMR3 MIPOL1 TUBA3E KIF3A OR52K2 CALN1 DYNC2H1 POLR2C UTP14A KIF2C MTBP ITGAM FBXO16 BCDIN3D HYOU1 KCNV2 PIGL IGLL1 E2F6 GNB1L KMT5A LTK PIGH C5orf47 AGPAT5 TBC1D30 H2BC21 TBC1D26 GIMD1 RPTN FAM110B BTBD6 CBR3 HM13 GABRG1 TMEM165 PARVG GASK1A VPS4A TBL1X C9orf85 POLR1H TRIO NBPF9 NAV1 MED8 CPNE9 IGFL3 FOXD4L6 S1PR5 SNAPC4 TRMT10B MCM4 SFSWAP ABHD17A PMF1 YARS1 CLCC1 SOD1 GPR4 CTU2 MC4R SEH1L MRPL20 TLCD3B RGS16 POLR1G HDDC2 SUN1 LSM14B FOXD4L4 TMEM14A SPATA6 RNF133 DHH ZDHHC8 FGB ZNF160 RSPRY1 LAMA4 GLMP NCAM2 IDH1 SMC1A DEK TBP ZNF22 RPL6 RNF19A CXorf38 WDR6 CNTNAP2 GTF2F1 DNM1 JSRP1 SCG3 OR10H5 NUBP1 KPTN ZNF165 MRPS5 ATP2A2 CFHR1 APBB3 CTNNA2 CBY3 C1orf53 HUS1 CHODL TRPA1 SAMD4B NR1D1 HINFP SEMA6D EMG1 MTRF1L PRPF4 SPDYE2B POU6F1 EIF3F WDR75 TRIM43 VXN GOLIM4 IFT74 RIOK1 ADCY4 RCOR1 MED20 PPDPFL MLF2 TOP1MT GPSM2 PPP1R2 DDX10 KRT5 ZNF721 RCE1 SIGMAR1 ALG12 AKAP4 NUDT16L1 RALGDS SYNGR2 GFM2 RIF1 MYL1 RAD23B SOBP PDCD2 PACSIN2 SPDYE2 FSD1 CD2 TMEM161A SOX5 CRH PRCP KRT85 CACNG1 ADSS2 TSPAN1 HNRNPU GDPD5 SCAMP3 WASF2 ZMYND11 PARN CFAP276 SMC3 MTFP1 CYB5D1 KCTD3 CCT6B RNPS1 RPS13 NGB IL27RA CITED1 SIGLEC8 UBQLN4 CSTF1 EED KIF9 DDX59 LTB4R2 NECTIN3 CDK2 RAB29 LRRC24 H2AC17 TAS1R2 RERE LIPT1 MYBL1 CXCL5 RASSF2 ZBTB2 ANO10 MYO1C LYSMD2 LAMTOR1 ZNF182 MAD2L1 NUDT13 LIF C1orf141 PAPSS2 MAPKAP1 PMCH H1-8 PPA2 ATP1A4 SNX1 SURF1 FOXA2 ABCC2 LDLRAD4 TXNDC9 DICER1 NAA10 TMCC2 DNAH12 VGF RPS19 COQ9 OR52H1 CSF1 ANKS3 IFNW1 TRIB3 KLHL22 SWSAP1 CNTNAP5 CCDC183 BPIFA2 FAM171B NOC4L CCDC88A SFPQ MGST3 EPHA2 RAB11A PSMG4 WDR83OS EIF3G SLF2 MAP4 ACKR4 TMEM106A RFLNB KBTBD13 TMEM258 RC3H2 S100A5 PRTN3 CDK11B ABCB7 SIDT1 ANKRD1 RPL8 RGS9 EOGT CUX1 CHL1 ENPP7 TLN1 LTV1 UBA7 MRPS26 PRMT5 OR4D6 ZDHHC5 LENG1 QDPR SNRNP70 ACSM3 NOP16 PSMD4 SMARCE1 SAP18 H1-1 AVPI1 SGIP1 BTBD17 MEPE UTP4 IER5 ZIM2 TCP11X2 CDC26 HSPH1 DAPK2 CLXN GSTCD PARP1 AQP11 FGF1 GABPB1 H2AC25 RSL24D1 FHL2 ZMYND10 GDF9 OR6C4 CDCA8 KRTAP19-6 HIRIP3 POMT2 ATG9A HIC2 PRPF38A MCM3 RNF135 PCBP1 HID1 AK7 TBC1D13 ZNHIT2 CYP4A11 NVL YPEL1 CHCHD2 JUN KIAA0586 SRPRA FOXL1 LACRT ZBTB10 KRTAP25-1 METTL13 OARD1 ALDOA TNFSF9 RPS28 TBCD OR4C11 EBF3 MPG GPT2 NUP153 CAGE1 MCM6 RPLP0 IDNK CACNA1F NOC3L FRA10AC1 RHEB ZNF615 HSPA8 LDHD TSR1 DDX24 CDA GAPDH FAM32A MNMIP1 C6orf47 PRR5-ARHGAP8 OR10H3 ZBTB14 PRKCA SGCB RPL24 PDIA5 PCYT2 STEAP4 CC2D2B SP9 ELN NNMT NUFIP1 UBXN4 LIN7A SNAP29 HDGFL1 HERC2 NLRC5 PGS1 STK4 OTOG SGCD TLNRD1 GAD1 EIF3D CENPK CAPN3 ARPP21 CWC15 GTF3C5 GAREM2 PMPCB CEBPZ ZNF358 THRA FLRT3 KAT8 ARMC5 ZNF496 PSMA7 SLC33A1 IPMK ZIC3 DNAJC5B JAK2 PGAM1 MED14 OC90 TDO2 SNRNP35 RPS23 NAB2 METTL21A CSNK2A2 ACVR2B UBXN7 MAP2K1 SLC22A24 NME6 RPL17-C18orf32 PTPN2 ITIH3 ZNF747 VAMP4 POMP BRCC3 IL18 VCAN ODAM FAM86B2 OR5C1 SEC61A1 SLC41A2 ICE2 CUL9 XRCC4 YAP1 ZNF519 PRKAR1A POLR2L KIF2A PRAMEF18 RLIM ETV6 MPHOSPH8 SPAST SEPSECS PLPP6 DDX19B ACKR5 CKLF OR4K1 STRN4 ZNF816-ZNF321P PSORS1C1 NUP155 RIOK3 DPP6 OR5H14 SPSB4 CSPG5 SLC39A12 PLK5 IRF7 AK5 MAPK4 POLA1 SMIM43 ZNF80 OAT CDK9 USPL1 TRAF3IP2 NLE1 OR51B2 AFG2B AATF AJAP1 RAB21 NOP56 VIPAS39 MAU2 ANOS1 OR5H6 CKAP4 LSM7 PYY PAXX ALKAL2 METTL16 TBXA2R SEMA4C HNRNPA1L2 CHRNB1 GP5 UQCRH VPS37B SF3B1 DNAI3 TRAPPC2 GINS4 C1orf94 CDKL3 ECHDC2 ARPC2 CCDC77 DMXL1 IARS2 PCCA MAGEF1 MT4 CNST MMUT ADGRG1 BCL11A PLPPR4 NPEPL1 PIK3R4 ZNF777 MRPS21 GJB4 SIGLEC14 MCHR1 PES1 FCGR1A MRTFA GOSR2 NAV3 C1QL2 UBE2E1 CSN1S1 PRXL2B EIF2AK4 DSTN PRRG4 C14orf132 CDC5L MESP1 MGRN1 EBLN1 ARRDC1 YBX2 ZNF732 ARHGAP6 DIAPH2 LCORL MUC1 GPRIN1 YTHDC1 SLC28A1 RPS15A TXNRD1 COA1 KIF11 ACOT13 PTPRJ RPL7 APOBEC1 SATL1 HERC6 UGCG ZNRF1 PSMC6

Column: ADVS-6-1900782-s007.xlsx-C-Unnamed_3
Caption: Supplementary  Click here for additional data file
Genes (796): HIP1R SLC12A1 MSMO1 TMF1 CTRL CCDC70 CACYBP CFAP276 ICA1 NUDCD2 CGN TMEM167A UBTD1 RFK ANKRD34C RELA OTUD4 MTA3 AK5 SLC34A2 THRA WASHC5 CCNB3 WIPF1 TTC28 MBIP PLEKHG6 SCRT2 H2AC11 PGD TRAPPC2 LIX1L DYNLT1 EIF6 ARHGAP6 PPP2R5E LOXL4 WDR86 BARHL1 ZNF569 BSND ZNF222 IQCF1 HOXB1 KLHL1 WARS2 MCEMP1 AGPAT5 C21orf58 UBE2Q2 HRCT1 FBXW7 ADGRE1 HGF PHYH ATG14 TTLL1 SMCO1 LRRC14 LCORL TPPP POPDC1 SUN1 SSX2IP AGRN TBX4 FUT3 PIK3CB CYP2R1 PHLDA2 EIF4A3 C14orf132 USP47 ABRA NSMCE4A RNASE2 OXCT1 DNAH6 USP17L10 BORA USP17L8 SRY CHRNA7 SMURF2 CELSR3 CGNL1 MARCHF9 GNAS SLC28A1 EPS15L1 WWP2 ACSBG2 PPP1R12A IFNA10 KNSTRN ITGA7 ERI2 ZNF646 CDK3 TTI1 GP5 FUNDC2 CYP2C19 ADRM1 SCFD2 HLA-DQA1 TOMM20L NFATC3 FICD CD4 ADAM19 NCOA6 NLGN4Y TMEM119 CDK20 GJA1 CCDC14 NRROS CHODL BUB3 TCTN1 SGCB SCAMP3 PPP1R26 SLC29A1 SPATC1 ZMYM5 ZSWIM1 CTDSP2 COQ9 ZNHIT1 TAL1 LPCAT2 NAGPA TSHB CBLL1 TMEM250 OTOG PCDH7 DYNC1LI1 ZFPL1 TEX55 COL6A1 NUP42 OPRPN SKIL ERBB4 ADGRG1 EYA4 STAT4 MSANTD4 SLC46A1 ARL13B MUC1 ITGAE CRB2 FOLR2 PUM3 IFI16 MYL1 ZKSCAN8 GTF3C2 RPS6KA4 RHEBL1 PTX3 RAB21 ROS1 DNTTIP1 XIRP2 FBXO25 STRADB UMOD C15orf40 OR6C68 LIMA1 TBC1D3H COL5A2 OFD1 ZEB2 PANK4 IFT81 FXR2 ZNF431 AAK1 ZNF358 ZNF519 KCNH4 PPBP NCAPH2 CEP83 TRAF1 THRAP3 TSGA10 PRR5-ARHGAP8 MGST3 CHST5 SYT6 NKX6-3 TTC22 OR2M7 GCSAML PPP1R35 SLC16A1 TMEM165 KRT20 PTCRA PATE2 GDAP1L1 LNP1 ADNP LYPD3 PSMG4 FBXO16 LCP1 GOLGA8O CIMAP1A RASGEF1A ZWILCH RASA1 E2F6 ANKRD18A METTL13 COX19 RNGTT ZNF23 CCP110 CXCR1 IRAK1 PGP FOXL1 FOXP3 CLUH ERI3 KIF9 TMEM39B ENPP1 RRP15 WDR87 RNF168 CNFN ARHGEF15 SPANXN2 IFT54 GRAMD1A PTPDC1 OR2B11 GTF2F2 GPT2 UNC5D CYP2A13 TBCA GRXCR2 SLC18B1 DGAT2L6 MRPS21 GLCE SCG3 MTF1 MRPS26 SPIN1 LRRC2 ZNF212 ENDOD1 KRTAP21-2 ABCA5 CSTF1 CPNE8 TOX2 MCM6 MAST1 PAFAH1B1 KRT23 LTK HMGB3 RAD21 TM2D1 SYT11 FARSB GALNT2 WBP2NL PEX6 TAB1 APOLD1 ZNF133 EID2B LAMTOR4 KRT85 EDN1 TRIB3 SLC22A24 PCYT1A BATF2 TRERF1 C5orf15 CFHR1 MIXL1 NDUFA6 MAPDA GIGYF1 ZFAND4 TAF1B TNIP3 COA5 CNTNAP5 TEX11 STAR DYNC1LI2 PLPP4 OAZ2 FHIP2A TFEC EQTN AGAP3 BCS1L PLPP6 CWC25 ATP13A1 ZNF777 GAREM2 FOXD4L1 TARP CAVIN3 ETS1 SLC4A1AP CFP ABR FOSL2 BTBD16 TRPV6 ZFP69 REP15 MYO1C PDGFC CD79B PCCA IL4 TPO RFX8 SYNGR2 GABPB1 RPL34 CCDC73 MYH1 HRH3 PRAMEF2 LHX1 CYB5R3 NCF4 LYRM1 LPA PIWIL2 TMEM151A SERPINB10 ACTR10 CDKN2D VSX2 RTL5 DPF3 NGDN HCCS SRI GABRA1 MRPS2 SAMD4B EXOSC8 RABL3 MED8 PIERCE2 TMEM138 CETN3 FAM124B BBS1 NEFL DGKD LRRFIP2 ATF3 LCE1A PIGZ MNS1 LIFR ZC3H18 GRIA2 ARPC1B BTNL3 FGF12 RHOQ DAB2IP DMRT1 VPS13C FAM76B IRF7 MRFAP1 PPP1R7 CXCL12 TCOF1 POLR3E COIL DMD TMEM240 PITPNM3 H2AC17 CNGB1 C1orf185 LRRC4C LUC7L3 MIB2 ZC3HAV1 SSH1 MEX3D PDXK SP140L VWA1 DDI1 ADM2 C10orf71 DHX36 SLC18A1 SYK PIGT FHL5 CHST3 ZNF728 AMER3 NIP7 CAB39 ATPAF1 OVCH1 NXPE3 ZNF404 RNF8 OR4Q3 HOXA4 TMX4 IFNA16 TOX LIPT1 DYNLT2B ITGB1BP1 KRT14 TEX19 RNF25 PIK3R5 BICDL2 KRTAP9-4 PRMT8 UPP1 GSTO2 RNF128 ECHDC3 ZMAT2 FMO4 SLC35A2 SUGCT SLC25A31 ABHD10 TMC8 CAGE1 SLC6A20 ANKRD17 ITGAM OXER1 ISCU NR1D1 MTX1 NUDCD1 WNT4 EBI3 STX5 SLC46A2 TMX2 ITGA1 IGFALS SLC7A9 AZIN1 NUCKS1 NCAPH ANAPC11 ZC3H8 NPTX1 RHBDD3 CATIP PACS2 SLC44A1 HSPA14 OTOA KRTAP19-1 MRPL37 ADIPOQ SWSAP1 RIOK3 SYT13 GSC2 ZBTB14 VPS37B APOA1 SRD5A1 HSD17B7 GNG3 ARRDC1 RPL7L1 LGALS9C MRPS5 ATAD1 LRRC66 JCHAIN USP5 SRPK3 UGDH PRXL2C S100B TIPIN DEPP1 XRCC4 ALX4 RND1 TNNI3 HLA-DRB5 APOL1 TBX3 ERN1 ADIPOR1 TINAGL1 TCEAL6 OR5M1 DDIT3 SOBP SCD5 MEIS3 PAN3 FKTN ATAD5 CCDC127 MRPL47 TMPRSS13 FNBP1 C11orf58 TCFL5 TSPYL6 CD5L TM4SF20 MNMIP1 ZIC3 OR5AR1 PPARG ACOD1 IDNK AFF1 DHFR INSM2 GP2 FOXD4L5 SMC4 RBM27 NR2E3 AKT3 ST13 PER2 CCDC146 VCAN GUF1 CISD3 DSG4 TSHZ1 HSD17B4 SPINK13 PTPRO ROPN1 MAGEF1 LMX1A ANO10 ZNF775 SUCO MAOA CNOT10 ZNF792 DPP4 STX19 OR56A5 TSPAN14 ARL2BP DGKA HEATR6 PRAMEF8 RP9 AQP11 TYRP1 MYBPC1 UBE2K NUP35 ZNF572 SSRP1 BOLL SOWAHC BIVM-ERCC5 KIAA0513 HSPB9 PPP1R12B ZNF398 ZNF503 LAMTOR1 VHL ITGA4 ATF4 APOBEC4 DCC CDC45 PLAAT1 TRIM6 BET1 DDIT4L HID1 CEP104 RANGAP1 EXOSC2 SLC27A2 GLMP RNF114 CSAD ZNF300 RELCH KCP CHRNA5 PIAS2 SPZ1 JHY RGS9BP NPLOC4 STXBP5L PGRMC2 MEP1A CAB39L AK6 B3GNT2 MC4R DENND6A DCTN2 PTPRJ BMP2K ZBTB17 ATP6V0A4 CHMP2B CUBN MMUT KIF7 UBXN1 MFN2 MEGF10 SLC39A12 FAM50A CSF1 ZNF737 GNPNAT1 TMC1 C1QTNF6 RPS23 CNTNAP2 KLHL22 STX17 EFNB2 HADHA PDCD10 SMARCAD1 ASCL4 VIL1 JAKMIP2 RBM25 ECM1 DYNC2H1 IL31RA ENSA GIT1 CTDSPL ACTG2 HSPB2 TAFA5 FKBP1B GSS CXorf58 TNK1 NDUFS8 PHYHD1 ZNF561 SLC4A8 PCDH11Y PDF MINDY2 CCNI SNRPF KLHL8 TMEM132B PLAAT2 ZNF322 KRTAP9-9 PCGF5 DLL3 PDCD2 CTNNA2 KRTAP5-3 RAD51AP1 TANC2 SHISA6 SFT2D1 CARHSP1 SPATA19 KIF3A COMTD1 S100A6 RP2 ILDR2 HHEX CCNK EGR2 ANG UBE2E3 CCDC47 FAM241A MEMO1 FCN1 TUBB1 FBXO6 TIGD4 TASOR2 PPP1R16A TLR1 CCDC59 PYROXD1 MUS81 NDUFA2 IL18RAP TSPAN1 CXCL17 PARP2 NMNAT1 IRF3 PPP5C AEBP1 S1PR5 GDAP1 DCAF10 MRPL4 TMEM108 TRAPPC2L EDDM3A HSH2D JAK1 SNAI2 CLCN2 ZAP70 NCR3 DDX39A FSIP1 FNTA NPAS4 SIAH2 AUNIP ZIK1 NUMB NAALADL2 CD86 CAMSAP3 SLC7A3 TMED3 TRIQK FCHO2 PLCB3 KIF12 FAM110B SMIM13 VRK1 TSACC ZNF428 SLITRK2 NUDT16L1 FOXI3 MBOAT4 SYT4 FAM81A LGR4 PARVG TMCC2 BEND2 UBE2E1 CATSPER1 POFUT1 PI15 GBP5 C11orf42 OR5AP2 METTL5 PBK ITPKB ST7L TRIB1 IFIT5 SLC7A11 RSPH10B
